Paper: PMC12364927
Gene lists read by software from the paper's tables and supplementary files (Rummagene). Names were converted to human gene symbols, whatever the organism studied; row order is not kept.

Column: fphar-16-1571777.nxml-TABLE_1-Unnamed_0
Genes (11): TET2, TP53, GNAS, EGFR, SMARCB1, GRM3, SMAD4, PAK5, AKT2, RBM10, HNF4A
